Gene lists read by software from the paper's tables and supplementary files (Rummagene). Names were converted to human gene symbols, whatever the organism studied; row order is not kept.

Genes (5): CD2, CD4, CD1A, CD6, CYRIB
Column: cureus-0015-00000035918.pdf-2-T6

Paper: PMC9996064
